Paper: PMC8531293
Source: Rummagene, which extracts columns of genes from supplementary tables. Genes are given as human symbols even where the study used another organism, and not in the table's order.

Column: 41467_2021_26365_MOESM8_ESM.xlsx-Figure3-All_values_are_based_on_Heavy_Fraction_H_H_L; 41467_2021_26365_MOESM8_ESM.xlsx-Figure4-All_values_are_based_on_Heavy_Fraction_H_H_L
Genes (76): FAU, RACK1, RPL10, RPL10A, RPL11, RPL12, RPL13, RPL13A, RPL14, RPL15, RPL17, RPL18, RPL18A, RPL19, RPL21, RPL22, RPL23, RPL23A, RPL24, RPL26, RPL27, RPL27A, RPL28, RPL29, RPL3, RPL30, RPL31, RPL32, RPL34, RPL35, RPL35A, RPL36, RPL36A, RPL37A, RPL38, RPL39, RPL4, RPL5, RPL6, RPL7, RPL7A, RPL8, RPL9, RPLP0, RPLP1, RPLP2, RPS10, RPS11, RPS12, RPS13, RPS14, RPS15, RPS15A, RPS16, RPS17, RPS18, RPS19, RPS2, RPS20, RPS21, RPS23, RPS24, RPS25, RPS26, RPS27, RPS27A, RPS28, RPS3, RPS3A, RPS4X, RPS5, RPS6, RPS7, RPS8, RPS9, RPSA

Column: 41467_2021_26365_MOESM8_ESM.xlsx-Figure5b-Differential_regulation_-_High_H2O2_vs_Control; 41467_2021_26365_MOESM8_ESM.xlsx-Figure5b-Differential_regulation_-_Low_H2O2_vs_Control
Genes (75): FAU, RACK1, RPL10, RPL10A, RPL11, RPL12, RPL13, RPL13A, RPL14, RPL15, RPL17, RPL18, RPL18A, RPL19, RPL21, RPL22, RPL23, RPL23A, RPL24, RPL26, RPL27, RPL27A, RPL28, RPL29, RPL3, RPL30, RPL31, RPL32, RPL34, RPL35, RPL35A, RPL36, RPL36A, RPL38, RPL39, RPL4, RPL5, RPL6, RPL7, RPL7A, RPL8, RPL9, RPLP0, RPLP1, RPLP2, RPS10, RPS11, RPS12, RPS13, RPS14, RPS15, RPS15A, RPS16, RPS17, RPS18, RPS19, RPS2, RPS20, RPS21, RPS23, RPS24, RPS25, RPS26, RPS27, RPS27A, RPS28, RPS3, RPS3A, RPS4X, RPS5, RPS6, RPS7, RPS8, RPS9, RPSA

Column: 41467_2021_26365_MOESM8_ESM.xlsx-Figure5c-All_values_are_based_on_Heavy_Fraction_H_H_L; 41467_2021_26365_MOESM8_ESM.xlsx-Suppl_Fig_12a-All_values_are_based_on_Heavy_Fraction_H_H_L; 41467_2021_26365_MOESM8_ESM.xlsx-Suppl_Fig_12b-c-All_values_are_based_on_Heavy_Fraction_H_H_L
Genes (79): C2, C3, CYRIB, FAU, RACK1, RLN2, RPL10, RPL10A, RPL11, RPL12, RPL13, RPL13A, RPL14, RPL15, RPL17, RPL18, RPL18A, RPL19, RPL21, RPL22, RPL23, RPL23A, RPL24, RPL26, RPL27, RPL27A, RPL28, RPL29, RPL3, RPL30, RPL31, RPL32, RPL34, RPL35, RPL35A, RPL36, RPL36A, RPL38, RPL39, RPL4, RPL5, RPL6, RPL7, RPL7A, RPL8, RPL9, RPLP0, RPLP1, RPLP2, RPS10, RPS11, RPS12, RPS13, RPS14, RPS15, RPS15A, RPS16, RPS17, RPS18, RPS19, RPS2, RPS20, RPS21, RPS23, RPS24, RPS25, RPS26, RPS27, RPS27A, RPS28, RPS3, RPS3A, RPS4X, RPS5, RPS6, RPS7, RPS8, RPS9, RPSA

Column: 41467_2021_26365_MOESM8_ESM.xlsx-Suppl_Fig_6e-Legend; 41467_2021_26365_MOESM8_ESM.xlsx-Suppl_Fig_6f-Legend; 41467_2021_26365_MOESM8_ESM.xlsx-Suppl_Fig_6g-Legend
Genes (78): C2, C3, FAU, RACK1, RPL10, RPL10A, RPL11, RPL12, RPL13, RPL13A, RPL14, RPL15, RPL17, RPL18, RPL18A, RPL19, RPL21, RPL22, RPL23, RPL23A, RPL24, RPL26, RPL27, RPL27A, RPL28, RPL29, RPL3, RPL30, RPL31, RPL32, RPL34, RPL35, RPL35A, RPL36, RPL36A, RPL37A, RPL38, RPL39, RPL4, RPL5, RPL6, RPL7, RPL7A, RPL8, RPL9, RPLP0, RPLP1, RPLP2, RPS10, RPS11, RPS12, RPS13, RPS14, RPS15, RPS15A, RPS16, RPS17, RPS18, RPS19, RPS2, RPS20, RPS21, RPS23, RPS24, RPS25, RPS26, RPS27, RPS27A, RPS28, RPS3, RPS3A, RPS4X, RPS5, RPS6, RPS7, RPS8, RPS9, RPSA
